Paper: PMC6996517
Gene lists read by software from the paper's tables and supplementary files (Rummagene). Names were converted to human gene symbols, whatever the organism studied; row order is not kept.

Column: MCS004531Wil.nxml--Gene
Caption: Our WGS-based analysis identified five variants that might affect the brothers’ phenotypes (**Table 2**)  Genetic modifiers identified in the brothersEldestEPHX1HFEMBL2PLGSERPINA1
Genes (5): EPHX1 HFE MBL2 PLG SERPINA1
